Source: Rummagene, which extracts columns of genes from supplementary tables. Genes are given as human symbols even where the study used another organism, and not in the table's order.

Genes (11): EGFR, CCND1, HRAS, BCL2L1, HIF1A, STAT3, MTOR, MMP9, TNF, AKT1, JUN
Column: fonc-11-690878.nxml--Target_spot
Caption: targets were associated with apoptosis in lung cancer cells; the result was shown in **Table 2**  Apoptosis-related targets in lung cancer cellsSTAT3JUNTNFMTORBCL2L1CCND1HRASEGFRAKT1HIF1AMMP9

Paper: PMC8284078
